Paper: PMC3914790
Gene lists read by software from the paper's tables and supplementary files (Rummagene). Names were converted to human gene symbols, whatever the organism studied; row order is not kept.

Column: pone.0086075.pdf-1-Name_of
Genes (6): ALB CYP7A1 GAPDH KRT18 KRT19 TAT
